Paper: PMC5625832
Source: Rummagene, which extracts columns of genes from supplementary tables. Genes are given as human symbols even where the study used another organism, and not in the table's order.

Column: 12864_2017_4068_MOESM1_ESM.docx-0-Primer_Names
Caption: selected, and the specific primers used in the qRT-PCR are listed in Additional file **1**  Primer information for qRT-PCR. (DOCX 22 kb)
Genes (12): ABCG2, ACVR1, BACH1, CDIPT, DNMT1, DNMT3A, DNMT3B, ELK4, GAPDH, PSMD7, SCYL1, STK3

Column: 12864_2017_4068_MOESM11_ESM.docx-0-Gene_Name
Caption: criteria were detected (more detailed information on these genes is listed in Additional file **11**)  DMGs that were selected under strict conditions. (DOCX 24kb)
Genes (23): BMP7, BMPR1B, CTNNB1, FOXG1, FOXO3, FSHR, FST, GLRB, INHBA, JUP, KDR, KIT, LHCGR, NOS3, PDE3A, PDE5A, PDGFRA, RPS6KA2, SIRT1, STAT5B, TGFB2, TGFB3, TSHR

Column: 12864_2017_4068_MOESM6_ESM.xlsx-Sheet1-genename
Caption: (P > 0.05). More detailed information of these genes/DMRs is listed in Additional file **6**  Information about the methylation tendency of the chosen DMGs and the mRNA expression of the corresponding gene for the two groups. CGI_start: the start site of the CpG island in the chromosome. CGI_end: the end site of the CpG island in the chromosome. CGI_width: the length of the CpG island. strand: * the gene strand in which the DMR is located. methDif: the different levels of DMR between the LP and the HP groups. Annotation: the type of DMR in gene functional elements. geneStrand: + is the sense strand, - is the antisense strand. meth_direction: the direction of the methylation difference for DMRs (LP vs HP). exp_direction: the direction of the expression difference for DMGs (LP vs HP). (XLSX 14 kb)
Genes (10): ABCG2, ACVR1, BACH1, CDIPT, ELK4, GPNMB, MTOR, PSMD7, SCYL1, STK3
